Paper: PMC10855968
Source: Rummagene, which extracts columns of genes from supplementary tables. Genes are given as human symbols even where the study used another organism, and not in the table's order.

Column: ijms-25-01750.nxml-Table_2-Gene_Symbol
Genes (19): ADGRE3, CD34, CDK6, CLEC7A, DNTT, EBF1, ERG, FLT3, MYB, NAV1, PF4, PPBP, PTGS2, RGS2, SH3BGRL2, SOX4, STMN1, TUBB1, VCAN
